Paper: PMC4770244
Gene lists read by software from the paper's tables and supplementary files (Rummagene). Names were converted to human gene symbols, whatever the organism studied; row order is not kept.

Column: gkw039.nxml--Overlapping_gene
Caption: the human retina, we processed the reads obtained from the analysed samples using the miRDeep**2**  Novel miRNA precursors identified in the human retinaPNAS-130 mRNASPINK8-NEURL, SH3PXD2AWASF3ZNF749OSBP2BCL2L13RHOCRTAC1LYNZNF487PMGAT4CSCHIP1PIK3R3DDX41PLEKHA7ARHGAP42OTX2ZNF773DLG3CELSR2ANP32ERALYLEPAS1ASIC2VRK3CDH23c11orf30BPTFRANBP3MEGF8
Genes (28): ANP32E, OTX2, EPAS1, OSBP2, CELSR2, ARHGAP42, DLG3, DDX41, MGAT4C, ZNF487, RHO, PIK3R3, ASIC2, ZNF749, SCHIP1, BPTF, PLEKHA7, VRK3, LYN, SPINK8, BCL2L13, MEGF8, CRTAC1, ZNF773, RANBP3, CDH23, WASF3, RALYL
